Paper: PMC9439763
Gene lists read by software from the paper's tables and supplementary files (Rummagene). Names were converted to human gene symbols, whatever the organism studied; row order is not kept.

Column: medi-101-e30096.nxml--Name
Caption: each node, information was obtained for 19 main targets: TNF, AKT1, JUN, IL-6, VEGFA, TP5**3**  Key target informationTNFAKT1JUNIL-6VEGFATP53MAPK1INSCXCL8EGFRMAPK14EGFEDN1FOSCTNNB1IGF1IL1BF2ALB
Genes (19): CTNNB1, EGF, EDN1, FOS, INS, MAPK1, IL1B, TP53, AKT1, IGF1, TNF, CXCL8, ALB, EGFR, F2, MAPK14, IL6, JUN, VEGFA
